Paper: PMC10321094 (part 6 of 15)
Gene lists read by software from the paper's tables and supplementary files (Rummagene). Names were converted to human gene symbols, whatever the organism studied; row order is not kept.

Column: final_pnc_supptables_bhad142.xlsx-Table_S14-Unnamed_54
Caption: HumanHap550 Genotyping BeadChip v1.1, Illumina HumanHap550 Genotyping BeadChip v3, and the Affymetrix AxiomExpress platform (**Supplementary Table 1**)  Click here for additional data file
Genes (254): ABCC6, TTPA, MECP2, SCN8A, TTC8, SUCLA2, MFF, TGFBR2, GPR153, AHDC1, CCDC112, LETM1, PLD3, NDUFS3, NDUFS1, TUBB3, SLC1A3, AP4S1, ANO4, LAMC3, ADAR, MEFV, RBM28, SCN1A, ZSWIM6, REEP2, ALG3, PKIA, IDUA, CAMTA2, NDUFA2, ISCA2, HEPACAM, STAT5B, OCRL, CDC42, IKBKG, THPO, CILK1, GMPPB, ATL1, CNPY3, OPHN1, NEU1, H3C11, SNAP29, SEC23B, MSTO1, ANP32A, BCS1L, SACS, ACOX2, NDUFA10, ARMC9, ATXN10, GBE1, NDRG1, PLEKHG5, APOD, HNRNPA1, FBN1, ARID1A, COPS8, NUP62, FANCM, ZNF493, HSPB1, CYP27A1, GTF2I, ARSI, ITGB4, PNPLA6, PANK2, TUBB6, NDUFB8, SPG21, YWHAG, CHD2, ERCC8, STAT4, KLRC4, ACTG1, SRGAP3, GATAD2B, LAGE3, PIK3CA, ZBTB8A, GRN, TSC1, FANCA, KIDINS220, SGIP1, TTN, SNCA, CLDN11, NALCN, PNPT1, FARSB, TTR, GABBR2, TRIP13, BDNF, KCNA2, PRRC2B, WARS2, SIN3A, CHN1, COXFA4, MDH2, GET1, CUL2, TMEM107, NDUFS2, DNM1, GUF1, CDC45, TXN2, FEZF2, IDS, CTNND2, RFWD3, ZC4H2, FAN1, TYMP, DHDDS, FADS2, TGFBR1, MCM4, ATP1A3, MTMR2, TSC2, ENO2, L2HGDH, SDHA, NDUFV2, MFAP5, PCDH17, SLIT2, SLC2A1, WDR81, COLEC11, KIF3C, PPP1CB, PEX14, GCK, PBX1, FUS, FOXG1, ALG2, ADK, MCM5, NSDHL, SLC25A19, RBM26, MLXIPL, GBA2, ATP13A2, ATXN1, LRRK2, SAMD9L, CCDC88A, TYROBP, SALL4, SEMA3A, PTPRD, TUBB2A, ATXN2, NBR1, NFIA, YWHAE, TFG, MN1, AGA, NEK1, DARS1, PTEN, PPP2CA, FANCB, HNRNPH2, HS6ST1, TMEM216, LONP1, RDH12, KSR2, ZBTB7A, HLCS, KCTD17, HERC2, PPARGC1A, COQ2, MEF2C, RTN2, TBC1D20, CCDC88C, GPD1L, SEMA3E, APP, COPB2, LDB3, ADD3, B4GALT1, DYNC2I1, PRRT2, DCC, FLRT1, OPA1, CLCN4, ST3GAL5, HNRNPA2B1, PRKAR2A, RFC1, SLITRK1, ACTG2, TNXB, TBL2, AP4E1, DACT1, GDNF, BCL11A, AP4M1, TBC1D23, ACTA1, CREB1, NDUFS4, PRDM16, LPIN1, PRUNE2, ADGRG1, DPM2, MKS1, GDAP1, DPF2, CHEK1, PPIA, KPNA3, ZNHIT3, SDHD, EXOSC8, TBP, KIF7, NPAP1, PLAA, RPS20, DICER1, TUBB4A, MEN1, SMG9, TTC19, UBE3A, DAG1, POMT1, SSR4, PROKR2, SLC13A5

Column: final_pnc_supptables_bhad142.xlsx-Table_S14-Unnamed_55
Caption: HumanHap550 Genotyping BeadChip v1.1, Illumina HumanHap550 Genotyping BeadChip v3, and the Affymetrix AxiomExpress platform (**Supplementary Table 1**)  Click here for additional data file
Genes (237): GABBR2, RPS19, SEMA3A, EFHC1, EEF1A1, PGK1, NSUN2, PROM1, STN1, NLRC4, NUBPL, B3GALT6, ZIC2, POLR3A, P2RY11, GMPPA, CDC45, TMEM107, MAP7, TIMM8A, TXN2, PEX11B, GRIN2D, SMARCD1, EPHA7, TIPRL, AP4M1, MAPK10, CCNI, NCAPG, LAGE3, ANO5, PCDH9, TTR, ISCA2, BAZ1B, TMEM106B, ATXN1, DHDDS, DOK4, LDB3, TBC1D24, SIK3, ADAMTS4, HNRNPA2B1, XRCC4, GJB1, APBA1, COBL, GCH1, TIMM50, NEK1, CSMD2, KIF7, MTTP, ITM2B, MAF, SYCE1, EDN3, POMGNT1, PLEC, BCR, SLC1A2, ATP13A2, ARSA, PDE10A, CEP55, PNPT1, CASK, RYR1, BLM, PHIP, SPCS1, PRUNE1, NDUFAF6, TOMM40, TOE1, DICER1, SLC52A3, GLA, ZC4H2, WASHC5, BCOR, PEX14, OPTN, MGAT2, ALG2, ADAR, TTC19, TWIST1, MSTO1, SQSTM1, PCCA, CXADR, GBA2, SLC30A9, PEX12, COLGALT1, RPS20, PEX1, ZKSCAN1, BMPR1A, FAT3, HNRNPA1, ANO10, CLCN2, USP46, LAMC3, STIL, DPF2, PDHX, HERC2, PLXND1, NAXE, ABCA7, UBE3A, TSEN54, BGN, ACTG2, CCT5, CIC, IFIH1, PRKG1, HPRT1, LMNA, FANCC, TTPA, SELENON, PEX7, MCM4, TUBB4A, NDUFS2, IL23R, GID4, FAM151B, NR4A3, TUBB3, SHROOM4, RASGEF1A, HEPACAM, LIN28B, OSBPL6, FADS1, STAT3, CHRNA7, BMP4, MEFV, PER2, MCCC2, CREBBP, FKTN, GJA1, ERLIN1, COXFA4, YWHAB, NAGLU, OCLN, COQ2, DYSF, NFASC, DNAJB2, TXNIP, PNKD, BRWD3, FBXL4, PCDH19, TBL2, COASY, PRPS1, TYROBP, PLCB1, KIDINS220, PHGDH, CSE1L, MECP2, HECW2, ETFDH, NLGN4X, PTCH1, KEAP1, KNTC1, ADGRV1, SLC7A7, DHCR7, NSDHL, KLRC4, GPR37L1, SNRPN, FANCA, EZH2, ASNS, TARDBP, ALMS1, ASPM, MKS1, WDPCP, DNM2, REEP2, GLYCTK, CHD2, DES, L2HGDH, SCN1B, TSC2, NEB, GDAP1, THPO, KCNA2, QRICH1, F10, EPDR1, STXBP1, TUBA4A, PDZD7, PREPL, ARSI, HMGCL, SLC39A13, LYST, PTPRZ1, PLA2G6, ANGPTL6, DAG1, LAMA1, SLC2A1, NDUFS8, HS3ST2, PLD3, ZNHIT3, EXOSC8, OPA1, FANCG, HPCA, TFG, FXN, GTF2IRD1, KCNQ2

Column: final_pnc_supptables_bhad142.xlsx-Table_S14-Unnamed_56
Caption: HumanHap550 Genotyping BeadChip v1.1, Illumina HumanHap550 Genotyping BeadChip v3, and the Affymetrix AxiomExpress platform (**Supplementary Table 1**)  Click here for additional data file
Genes (248): ACOX2, SPTBN1, EXT2, STAG2, CTNNA2, TUBB4A, TUBG1, RAB35, ADAMTS4, RUSC2, OPTN, GJA1, GRIA3, HSPB8, FAM111B, KIAA0753, POLG2, ERLIN2, ITM2B, PALB2, CPT2, LRRC55, CCM2, TIMM8A, PPP1CB, AHDC1, SOD1, TRIP4, PYCR2, NEFL, SHANK3, ALMS1, CHMP2A, NGF, RERE, REEP2, NDRG2, CYFIP2, MEFV, PPARG, B9D2, TANGO2, TYMP, NPTN, HMGCL, HNRNPA1, SKI, ZEB2, SNCA, GDAP1, ERCC8, PACS2, ARSI, MAPK1, SLC25A19, HEPACAM, TSC1, GTF2E2, RPL10, GATAD2B, GRM1, ZNHIT3, NDUFS4, BRAT1, PSD3, SAMHD1, TMEM127, PFN1, ADSL, CHN1, MLH1, POU2AF1, FANCF, NDUFA9, PHGDH, ATP13A2, PPP2R2B, ADK, RPS20, MARK2, PGK1, PLP1, LEPR, LAGE3, DPM1, MCOLN1, RYR1, ELOVL5, EP300, HNRNPU, PLEKHG5, PDE4B, BBS1, DOCK7, LARGE1, COQ2, EVC, LAMB1, TUBA4A, AFG2A, ACACA, DAAM1, ABCA7, HESX1, RREB1, EDNRB, ANOS1, CEP63, ECM1, PRRT2, SPTLC1, MECP2, RPS23, NDUFV1, PDE4D, ISCA2, GCDH, STX16, CREBBP, COX5B, ATL1, GBA2, SHROOM4, PIK3CA, NDUFB8, UBL3, ADAR, FKBP14, MICU1, LIMK1, PDZD7, SLC12A1, SLC2A1, PPP2R1A, TGFB2, PCDH19, AK9, USP22, PRUNE1, GCK, SERPINI1, NUP88, SLC12A5, ADCY6, SEC23B, NFIA, FAT2, KLRC4, MMACHC, TIMM13, MCCC1, FSTL5, TUBB3, NLRC4, FRMD4A, TBP, HARS1, SMS, HNRNPA2B1, NUP62, TGFBR2, TUBB2A, NAA10, PHF20L1, SUCLA2, DKK1, TARDBP, GRIN2D, TTC8, BRAF, NLGN4X, NLRP3, SCN1A, FREM2, CC2D2A, PGM3, STAT5B, EXT1, FANCD2, WDR26, POLR3A, TTR, POMT1, FTL, GBE1, OPA1, NEK1, HDAC11, TOMM40, ATXN7, UNC13A, RNF13, PROX2, SACS, ZKSCAN1, SCN3A, GJB1, NDUFV2, NDRG1, RAB39B, ATP10A, PPP3CA, ARGLU1, ABHD12, IER5, ATP6AP2, TYROBP, RTN2, APP, AKAP12, ERC1, MCM4, KCNA2, PEX6, KCNB1, BAP1, DES, LAMC3, MAP3K1, ALDH5A1, IDH1, BPTF, PANK2, HNRNPLL, MEN1, PDE8B, AGL, HERC2, DMTN, GLA, ANO10, ARHGEF2, CRKL, FANCC, PEX13, MYSM1, FLCN, SLC52A2, SBF1, PLD3, CDK19, TSEN2, SYNGAP1, SLC1A2, ARHGEF10, F13A1, ADD3, VSX1

Column: final_pnc_supptables_bhad142.xlsx-Table_S14-Unnamed_57
Caption: HumanHap550 Genotyping BeadChip v1.1, Illumina HumanHap550 Genotyping BeadChip v3, and the Affymetrix AxiomExpress platform (**Supplementary Table 1**)  Click here for additional data file
Genes (230): VMP1, NLGN4X, PRMT7, KRIT1, SAMD9L, NAGS, PPP2R2B, ALDOB, GLI2, PLXNA4, TUBB, RTN2, TMEM107, PDZD7, NIPBL, TWNK, ATXN1, PEAK1, SERPINI1, GFER, YWHAG, GH1, TRIP13, TTPA, UGP2, SLC7A7, NEFL, FANCD2, WAC, MKS1, NDUFS4, ECE1, SCYL1, NSUN2, DAG1, TGFB3, TUFM, ATXN10, PMP2, FXN, SLC33A1, GRN, CA11, ELMO1, EXT1, EYA1, PHGDH, EDN1, TUBB3, CHD2, KLC2, MED25, GJB1, IDH2, TOE1, LFNG, RPS20, SDHA, SOD1, ARSI, HMGCL, CASK, PTEN, MECP2, TUBB4A, RCOR2, KISS1R, ARID1B, KATNIP, SLC52A2, AGTPBP1, FBN1, SCN2A, KIF1C, B4GALT1, ARHGAP44, GGH, BMPER, EDA, NDUFA2, ABCC8, ISCA2, ADGRV1, GUF1, GCH1, DHDDS, ARFGEF2, EXTL3, JAG1, LARP7, TTC19, EGR2, ATP13A2, DYNC2I1, RDH12, ERC2, ERBB3, LINS1, BDNF, DBT, GLUD1, AARS2, WDR81, NEK2, TRIP12, NEK9, CHN1, MDH2, PLAA, NEU1, CHRNA7, FANCE, UQCC2, LIPT1, PCCB, RAB3GAP2, PEX7, NDUFS3, ACY1, GRM1, TXN2, MBD5, DDX3X, CDKL5, COQ2, RIN2, SPC25, MEF2C, DNAJC6, HEPACAM, STAT1, SINHCAF, MEN1, PCDH12, LMNA, NECTIN3, SQSTM1, RNPC3, APOE, KLRC4, HESX1, SDHB, NALCN, SHANK3, TBC1D24, NDUFS6, BRAF, ADNP, OPA1, STXBP1, ARB2A, SHROOM4, ELOVL4, BPTF, SYNJ1, DACT1, EEF1A2, PANX2, NDUFS1, PDS5B, ZFPM2, PNKD, PRDM16, P2RX7, SLC1A2, ADCY6, TSC2, TTR, DKK1, MEFV, PIGA, EVI2A, TYMP, NIPAL2, REV3L, PEG3, CCDC50, FUT9, UQCRQ, ATCAY, VAC14, NEB, TNFSF15, ST3GAL5, FGFR1, GNA14, CLN3, PRDM8, MASP1, STAT4, KLHL41, DCTN1, TSEN2, TUBGCP6, ZNHIT3, BMP2, PROKR2, FGD1, ZIC2, PDE10A, SLC12A5, TUBG1, CDKN2D, CDON, TUBA4A, FDX2, ATP2B3, EXT2, TGFB1, CYFIP2, CCM2, KCTD17, MSH6, HSD17B4, COX15, UBB, MTFMT, LAGE3, NDUFA9, MGME1, NLGN1, EXOSC8, REEP2, SPG21, ABCA7, NDP, TTN, VCP, NBN, HSD17B10

Column: final_pnc_supptables_bhad142.xlsx-Table_S14-Unnamed_58
Caption: HumanHap550 Genotyping BeadChip v1.1, Illumina HumanHap550 Genotyping BeadChip v3, and the Affymetrix AxiomExpress platform (**Supplementary Table 1**)  Click here for additional data file
Genes (239): PELI2, NECAP1, SLC25A18, HPGD, KIF7, QDPR, FBN1, KIDINS220, EXT2, TDP1, STXBP1, SHANK3, GCSH, CAMTA1, PUM1, TYROBP, PTEN, MMAB, UNC13A, CHD2, TAF15, CREBBP, ANOS1, WDR62, TP53, JAK2, PTPRF, RTN2, GHR, MAP9, PRUNE1, ZDHHC15, COQ2, LMNA, CTNND2, DCTN3, UQCRB, CPM, RFWD3, TNPO3, ZNHIT3, WDR81, CACNA1H, ARCN1, THOC2, BCOR, CHD7, KAT6B, ZIC1, TBR1, RPL10A, ARMC9, CLTC, PCDH19, COXFA4, MEFV, ACY1, GATAD2B, TUBB2B, SLC2A1, SCYL1, PIGG, ATP13A2, REEP2, SLC4A1, NAGS, SAMD9L, EXT1, MCCC2, EDN3, HECW2, UBA1, RUBCN, MGAT2, STAT3, TTR, ITPA, SIL1, TUBB3, NECTIN3, GRN, MEF2C, POMGNT1, HS6ST1, MEN1, CELF4, MECP2, PIGA, CPT2, MACROD1, DHFR, AK9, ACTG1, CYB5A, THAP1, PAQR8, VCP, RPS23, LRPPRC, IFRD1, BCL11A, CEP78, TOP2B, CBS, NDUFV1, PRKRA, RPS20, FANCG, TMEM231, NDUFS4, MED13L, TRIP4, CDC45, MDH2, DDB2, TARDBP, SNCA, GJC2, IFIH1, CEP55, CLCN2, CCT5, NDUFS1, RANBP9, OPA1, CIITA, TUBB2A, TIMM50, CBFA2T2, DNM1L, HNRNPA2B1, PLCB1, NLRP3, ADNP, MAP7, NLRC4, FGF12, PHC1, XRCC1, ARSI, ALDH5A1, ADSL, DNAJC6, JMJD1C, ANKRD55, ARID1B, PELI1, SCN1A, OPHN1, DKK1, ATXN2, PRKD1, GUF1, PEX10, TBC1D24, DNM1, PANK2, YWHAG, WDR48, BRAT1, OPTN, MRS2, NNT, MKLN1, TWIST1, ARL6, ANKLE2, TUFM, NPHP3, ACVR1, MT3, STT3B, IRF5, ASF1B, FAS, NPHP4, FAM107B, NEFH, RACK1, FGF17, PGAP1, SQSTM1, PRKACB, SDHC, FANCE, CHRNA7, GABBR2, MKS1, ADCY6, SNX13, WASHC5, MED12, PECAM1, GFPT1, FXYD6, TSC1, PEX14, KIF14, NDUFA10, VPS53, MCM5, KCNC3, GJB2, TFG, MYSM1, RET, DDX3X, MICU1, FIG4, HNRNPA1, IGF2BP2, NLGN4X, SEPSECS, REPS2, GLA, MFSD2A, SHROOM4, NDUFS2, SNCB, NUP62, ARHGEF10, MFN2, CWF19L1, NDRG2, LYST, EFTUD2, STAMBP, FAT2, SLC1A2, EIF2B1, ARHGEF12, KRIT1, CEP120, PDZD7, AGBL5, SCD5, PEX1, MTPAP, EPHA4

Column: final_pnc_supptables_bhad142.xlsx-Table_S14-Unnamed_59
Caption: HumanHap550 Genotyping BeadChip v1.1, Illumina HumanHap550 Genotyping BeadChip v3, and the Affymetrix AxiomExpress platform (**Supplementary Table 1**)  Click here for additional data file
Genes (235): FLRT1, GPR155, AP4E1, GPC3, NEFL, NDUFS4, BMP4, MSH6, SLC20A2, PEX6, BMPR1A, ADSL, HESX1, ZNHIT3, PLP1, SLITRK1, TSEN2, PGRMC1, MECP2, ATP6V0A2, MGAT2, MBP, THAP1, MDH2, SYT2, DNAJC6, ISCA2, RAI1, MYSM1, IFIH1, HIRA, TTN, NEK1, SCN1A, GTF2I, TRAK1, TSC2, LETM1, KIT, EGR2, PTBP3, TSHR, HNRNPA1, GJB1, H1-5, EPG5, RTN2, DCTN1, ARID1B, PCDH12, TBCD, MEFV, TRDN, RAB28, KMT2A, POMK, NUP62, KRIT1, ERCC8, ARL6IP1, AK9, PANK2, UBE2N, POLR3A, LAGE3, DNM1L, CYFIP2, KCNT1, FAM117B, WARS2, SDHB, CLCN2, CHMP2B, ALDH5A1, CHD7, GTPBP2, DOP1A, CNTNAP2, RFC2, PEX7, TTYH2, PTCH1, ALG14, SCN8A, HNRNPU, MEN1, PIK3CA, RAPGEF4, PPAT, AARS2, RPL13, CEP97, ADGRG1, NLGN4X, STX16, FBN1, SCN1B, HMGCL, RNF125, NTRK3, LARGE1, ATL1, PIGW, MYH14, SKI, TTR, TOMM40, FARSB, GH1, TGFBR1, PRDM16, TUBA4A, WDR26, PIEZO2, FGFR1, KCNB1, TUBB2A, STAT1, GLI3, KCNJ11, PRRT2, CEP120, PEX12, PHACTR1, COQ2, ARID1A, DPM1, B4GALT1, MSTO1, GABRA2, LDHA, SLC13A5, EYA1, KCNA2, KIDINS220, TMEM240, CHAMP1, TSPYL2, SH2B1, SLC46A1, LEP, NEK9, RUNX1, SEMA3A, PUM2, SAMD9L, KIAA0753, SLC39A14, SALL4, LDLRAD4, HACE1, DPY30, NIPAL3, RPL10A, SBF1, TUBB3, TKT, AGA, SNCA, SDHAF2, KLHL9, GBA2, ACTG2, AP3D1, NDUFA10, SACS, GRM1, SNAP29, TTC8, TFG, TBC1D24, MLYCD, ADAR, TMEM231, PROKR2, KLHL41, PALB2, CIITA, TXNIP, B9D2, CHRNB1, RNASEH2C, SPOCK2, CDC45, NOTCH3, ATXN2, CHD2, SEL1L3, HNRNPA2B1, IDUA, ADK, MTMR2, ADCY5, DARS1, CWF19L1, NDUFS1, SYNGAP1, BCL11A, SOD1, TNFRSF11A, SF3B4, COLQ, ADGRV1, ADRA2A, BRAF, KLF7, DLST, LMNB1, PHYHIPL, FIG4, ARL17A, LONP1, NDUFS2, UBA1, CD46, PGM3, BRAT1, PTPRD, PEX11B, PLEKHG2, TUBB4A, ACSL4, EIF3E, ZFHX4, MEIS2, TMEM138, ZNF704, FOXO3, STAT4, AGO1, RAB7A, ZIC1, ITPR1, PEX26, SLC9A1

Column: final_pnc_supptables_bhad142.xlsx-Table_S14-Unnamed_60
Caption: HumanHap550 Genotyping BeadChip v1.1, Illumina HumanHap550 Genotyping BeadChip v3, and the Affymetrix AxiomExpress platform (**Supplementary Table 1**)  Click here for additional data file
Genes (231): ECM1, GSE1, OPHN1, VAC14, KLRC4, SACS, JRK, NDUFS2, DNAJC12, SDHD, TFG, ARSI, POLR3B, ACOX2, CNKSR2, GGCX, MDH2, ITPR1, JPT1, ECHS1, ACAN, TUBB3, LOX, IGF2, BPTF, IFRD1, GFPT1, FAM222B, POLR3A, ADGRG1, SESN3, SIK1, RYR1, TBX19, HMGCL, ERMARD, LEPR, SOD1, COL1A1, FBXO30, HNRNPA1, NDUFA9, NGLY1, PIK3C2A, FGD4, PCDH19, SDHB, ARL13B, JMJD1C, MLH3, VMP1, SALL1, HECW2, GAREM1, WDR45, HPRT1, TYROBP, ADK, SEMA3E, AGRN, TUBB2B, THPO, NEFH, IVD, BCL11B, NOTCH1, EXT2, UNC13A, ATP13A2, APP, ERCC8, TUBA4A, CHMP2B, ELN, FUBP1, MTPAP, MGAT2, PHGDH, ADSL, PIGV, SOX11, GJA1, BMPR1A, FANCL, SLC2A10, GDA, PRNP, LAMC3, NEB, RTN2, SHROOM4, ADAR, NDUFB8, NDUFA10, AK9, GTF2H2, MECP2, MKS1, RREB1, VPS13A, SLITRK1, CLCN7, GLE1, PIK3CB, NRG1, MRPS22, BAP1, CDKL5, ADD3, DYNLT2B, BCL11A, NFKB2, SBF1, NECAP1, RPS28, FAF2, KLHL5, MFN2, HNRNPH2, PFN1, TWIST1, HACE1, RPS23, SF3B2, CCM2, ATP1A3, GUF1, TRIP13, TRIP4, GCH1, FAN1, NALCN, NDUFS8, DNAJC21, MEFV, SLC9A6, DDOST, NEUROD2, REEP2, KIDINS220, PHYH, CBX2, CHRDL1, PIGA, NEK9, FANCA, PEX7, YWHAG, EFTUD2, UNC80, MEF2C, PCCA, ISCA2, PTEN, GAN, NDP, ANKRD13A, GHR, PHYHIPL, SLC2A1, KCNA1, PLEKHB1, CNPY3, CLCN4, POMT1, SCN2A, SHANK3, CKMT2, SC5D, RPL13, TRAPPC9, WARS2, DHDDS, FBP1, CHRNB1, PLP1, DAG1, SDHA, CEP55, SYNJ1, WAC, KIF7, DYNC2LI1, GCK, CAMTA1, EXTL3, PPP3CA, LAGE3, DNAJC6, ATXN2, E2F7, PANK2, PUS7L, MAP3K5, ACVRL1, ERLIN1, CDH11, MEIS2, L2HGDH, PSD2, ARID1B, PLAAT3, CRAT, ZNF518B, TMCO1, GLI2, FIG4, GSS, SGK2, NUP62, KISS1R, FGFR3, RASAL2, MFF, PNPO, KARS1, TBC1D20, MTHFR, TUBB2A, ABCC8, ATXN1, SERPINI1, PNPLA6, ZNHIT3, FLVCR2, ARL17B, VCP, HAX1, ARSA, MFAP3L, TFRC

Column: final_pnc_supptables_bhad142.xlsx-Table_S14-Unnamed_61
Caption: HumanHap550 Genotyping BeadChip v1.1, Illumina HumanHap550 Genotyping BeadChip v3, and the Affymetrix AxiomExpress platform (**Supplementary Table 1**)  Click here for additional data file
Genes (232): KCND3, ARID2, SGCZ, SHROOM4, GPC3, TTL, NARS2, GLA, DHDDS, ARHGEF10, TBX6, SHANK3, CCDC112, HMGCL, PTPN11, TRIP13, LFNG, MEIS2, SOX8, ITM2B, TK2, RPL15, KCNA2, PHGDH, SDHC, COCH, PCCB, PGM3, ATXN2, MEFV, PDE10A, GFAP, GLUD1, LYST, EYA1, ATP13A2, CASK, TUBA4A, ATL1, VPS13D, MAG, MECP2, GARNL3, RFWD3, SLC1A2, POLG2, SH3GLB1, BPTF, SCN3A, FANCB, STAT4, RAD21, ARL6IP5, FUS, PTEN, CEP78, ADAR, SIL1, EZH2, SUFU, EEF1A2, APOA1, COBL, GBA2, ARSA, TYROBP, CACNA1H, EP300, FMNL2, NEFL, POMGNT1, SDHAF2, CDK10, MEN1, MYH14, GAL3ST3, PTCH1, MCF2L, CEP120, FAN1, SPARCL1, CDC45, CCT5, ACVR1, CEP152, NDUFA12, SLC9A6, SLC33A1, PLXND1, ST3GAL5, HPGD, SCN1A, TTN, BCS1L, NDRG1, TBC1D24, ZSWIM6, ARMC9, ECHS1, RDH12, NPAP1, TWIST1, NDUFS4, ADGRV1, PAPPA2, ADD3, CHAMP1, TBC1D20, MCCC1, KIAA0753, SQSTM1, GJA1, TDRD3, LDB2, TGFBR3, CNTNAP1, TSEN54, LMBRD1, FBXO2, KIDINS220, KIF1C, PLAGL1, NDUFV2, CCDC88C, TWNK, HIRA, COQ2, FBN1, RAB30, PLAA, TUBB2B, NDUFS8, FANCC, NDP, AP4S1, KCNJ5, ADSL, FIG4, AASS, ITPR1, SPATS2, MGP, MCOLN1, NLRC4, EPHA4, CEP57, HJURP, PRNP, AHCY, SLC5A5, KCNQ2, KIAA1549, NUP62, GYS1, TNPO3, PKP4, SLC30A9, MBTPS2, EIF2B4, PREPL, GBE1, BEX3, KRIT1, SPECC1L, SLC2A1, WARS2, PIK3CA, GLE1, NFASC, PALB2, PER3, NF1, DST, ABCA7, NPHP3, CD46, TUBB4A, MAP3K1, ROBO1, POLR3A, NDUFS3, HECW2, CA2, TARS2, NALCN, SEMA3A, SIN3A, EDEM3, HS6ST1, SAMHD1, AR, WLS, AIFM1, RAB3GAP1, ARSI, CHRNA7, LDLRAD4, DDOST, OPA1, STXBP1, PANK2, GCDH, ATXN1, DNMT1, IFIH1, PRDM8, CLTC, GNB1, SLC35A5, CYBA, RTN2, MID1, GJB1, TCIRG1, L2HGDH, TAF13, PYCR2, PCDH12, NECAP1, RYR1, HNRNPA2B1, MED23, KLRC4, GRIN1, PPP1CB, CPM, TUBG1, NSUN2, CLMP, TGIF1, SLC25A22, SERPINI1

Column: final_pnc_supptables_bhad142.xlsx-Table_S14-Unnamed_62
Caption: HumanHap550 Genotyping BeadChip v1.1, Illumina HumanHap550 Genotyping BeadChip v3, and the Affymetrix AxiomExpress platform (**Supplementary Table 1**)  Click here for additional data file
Genes (231): MTPAP, ADAM11, DHX30, ATXN2, SLC30A10, NDUFS1, NALCN, UQCR10, HTT, LOX, PHGDH, PREPL, GNAS, WARS2, RASGRP3, MFF, ARSA, CSRP1, SRP54, MEIS2, RAB18, CDKL5, PDE4B, LYST, TUBA1A, SNRPN, PROKR2, TUBGCP4, AHR, PMM2, KIF7, HACE1, KLHL9, AARS2, TUFM, MGP, TGFBR2, SYN2, FIG4, RNF13, SNCA, DBH, CEP55, BTK, RTN2, TBC1D20, FAT2, ADD3, ANO3, MMAA, SLC39A8, BCL11A, TTC19, SLC25A1, ARPP21, TENM4, SALL1, SLC52A3, ETNPPL, POMT1, ZNHIT3, PRPH, IGHMBP2, RUSC2, CDC45, TRDN, PNPLA6, SLC2A3, CLCN7, ADCY5, STN1, STAT4, JRK, CST3, TOE1, PLAA, PPP2R2B, VARS1, ZBED4, HESX1, MCM4, PCDH12, EYA1, GRIN1, SPG21, NDUFA10, ZBTB38, EGR2, PNPT1, JAG1, ALMS1, NLRP3, PIK3R5, PLK4, DHDDS, FANCD2, PEX10, CNNM1, AHDC1, HEPACAM, PIBF1, POMGNT2, DACT1, ADSL, STAG2, GMPPB, SON, LMNA, PER2, PIGG, COLQ, POLR3A, TBX19, DNAJC6, RLIM, PEX16, FGF12, MCOLN1, NDUFB8, GNB4, PEX13, RPL18A, TOMM40, TBL2, PIK3CA, CLTC, BGN, AHCY, RFWD3, SACS, NDUFV2, PFDN2, FGD4, TMEM231, FANCF, NDUFA2, FNBP1L, AP4S1, MAN1B1, ACY1, GMPS, RAB27B, STXBP1, HMGCL, SYNGAP1, NDUFS4, WASHC5, ACVR1, SNAP29, TRAK1, SNRPB, SNCAIP, GNAO1, PPP3CA, STIM1, SLC1A4, VDAC3, YARS1, PLD3, RBFOX1, LGALSL, ANP32E, PIGA, AKAP12, ABHD12, RPL10, TUB, SLC35F1, GLI3, RRAS, SRPX2, MBTPS2, MT3, COG6, CNR1, VPS53, PACS1, ST3GAL3, UNC13A, OPALIN, MRPS22, GTF2IRD1, KLRC4, SAMD9L, UBE2A, FHL1, EIF2B3, TMEM106B, PTEN, FKTN, SQSTM1, ARSI, ARID1B, ALDH7A1, KCNT1, SDHD, DDX3X, BCS1L, ZIC1, ACVRL1, SLC2A1, MLH3, ADGRV1, BMP4, SCN2A, ARHGAP21, EED, TBC1D24, PPP2CA, DCTN1, KIDINS220, ATP13A2, TBP, TMEM240, NDP, TFG, FBN1, DYNC2I1, OTOF, PCDH19, CHMP2B, MECP2, RTN1, KCNB1, NSDHL, PTPN22, NAA38, MEF2C, PAG1, PIEZO2, FAM20C

Column: final_pnc_supptables_bhad142.xlsx-Table_S14-Unnamed_63
Caption: HumanHap550 Genotyping BeadChip v1.1, Illumina HumanHap550 Genotyping BeadChip v3, and the Affymetrix AxiomExpress platform (**Supplementary Table 1**)  Click here for additional data file
Genes (224): PPM1B, AP4M1, NCAM1, PEX11B, SDHA, ATP2B3, ADCY6, AARS2, SCN2A, RBFOX2, SAMD9L, DHDDS, EEF1A2, TTPA, ASPM, UBE3A, KLC2, CC2D2A, ZEB2, PRNP, SLC12A5, ARSA, STXBP1, TFG, TBC1D20, DYNC2I1, APP, LIMK1, STAT4, FIG4, NF2, PNPLA6, SATB1, ATXN7, AAAS, FBN1, TRAK1, KIF1C, STAR, RPL24, DNM1, AIFM1, AFG3L2, TMEM107, NPAP1, KRIT1, ATP13A2, JAK2, PDE8A, FGFR3, SCN8A, AZIN1, DAAM2, WDPCP, FGB, B9D2, MECR, LMNA, KCNC1, NDUFS3, GCK, EPHA4, PCDH12, TIMMDC1, WDR26, MGMT, FLVCR2, FBP1, MFSD2A, TUBB3, ABCC8, ASAH1, RAI1, DPF2, KLHL41, LAGE3, CDCA2, GPC3, MDM2, CDK18, ATXN1, GMNN, ADD3, KMT2C, BRAF, CYB561, MDH2, NECAB1, CDC42EP3, MEF2C, PTPRZ1, ANKLE2, TBC1D24, FRMD4A, VXN, ZNHIT3, HMBS, CREBBP, FDXACB1, TRAPPC6B, LARGE1, RFX5, IGSF6, PSMD12, REEP2, SNRPN, COXFA4, SYNGAP1, ITPR1, ADPRS, PLAA, GCDH, REV3L, ENPP2, TUBB2A, PIGV, ADAM22, BICD1, TLR4, LETM1, CEP78, SLC1A4, PREX1, CLDN10, ADAR, ANOS1, ZC4H2, BMP4, WAC, SKI, GUF1, SLC25A22, COQ2, SLC2A1, MFAP3L, GNAQ, PCNA, HNRNPA1, ARHGEF7, FGF12, HIBCH, SBF1, TWIST1, IGF2, KLHL9, MEN1, NSDHL, SCN1A, PEX26, ACVR1, NDUFS2, GAN, NBDY, ATP2B4, RYR1, CIITA, SDHAF2, SPG11, FKTN, TWNK, ARSI, TRAPPC9, C2orf80, APLP1, ADSL, MTPAP, PDE8B, TGFBR3, AIPL1, CCDC88A, FUS, MYEF2, MGAT2, ELOVL4, PIGA, MEIS1, FANCE, POMGNT1, NUBPL, SLC16A2, SC5D, GCSH, WARS2, FAM111A, NDUFB8, DDX3X, DARS2, SNAP29, DDB2, KCTD17, SLC13A5, CSRNP2, LEPR, NDUFS1, USP9Y, MFF, PCDH19, ARHGAP31, SLC25A15, ALG14, TGFB1, TGIF1, NNT, LFNG, TNFSF4, NAGS, KCNJ11, MEFV, MMACHC, ACY1, SLC25A1, PRKAG2, FAN1, ARG1, MTFMT, ALG2, SRPK2, NF1, NDRG1, GMPPB, COX14, GLE1, KLHL7, TTC19

Column: final_pnc_supptables_bhad142.xlsx-Table_S14-Unnamed_64
Caption: HumanHap550 Genotyping BeadChip v1.1, Illumina HumanHap550 Genotyping BeadChip v3, and the Affymetrix AxiomExpress platform (**Supplementary Table 1**)  Click here for additional data file
Genes (228): STT3A, MCM5, SBF2, AHCY, GRIN2D, ASPA, ERCC8, PIK3CA, SCNN1G, ABCD1, SLC25A1, ARSI, SKI, SIK1, PRPH, KAT6B, MGP, CHRNA2, ACVRL1, CCND2, CLCN4, SEPSECS, ZMAT3, GJB1, MED12, EIF2AK3, NEK9, RREB1, ELN, ARID1B, COG1, ATL1, LYST, TMEM107, SDHAF2, RNPC3, GRM3, COPA, AARS2, TGFBR2, TBK1, FANCA, IFT43, STAMBP, WASHC5, ARHGEF10, PSMB5, GBA2, RFWD3, BMP4, PANK2, ATAT1, CSF1R, OPA1, RASGEF1B, TWIST1, PIK3C2A, ACSL4, KANSL1, CANT1, CTDP1, ADD3, SNRPN, MLH1, ADAR, MEN1, HNRNPUL1, PEX12, CSRP2, BAP1, CAV1, EVC, RABGAP1L, CEP120, TUBA8, COQ2, PPP4R4, KCNJ11, SCN1A, SCN8A, SLC3A1, KARS1, RYR1, SDHA, NDUFA9, PIEZO2, MFSD2A, FBXL4, EFHC1, GATAD2B, CYFIP2, POGZ, PTGFRN, FANCG, LETM1, KCNQ5, HACE1, SRGAP1, RFXAP, NECTIN3, PDHX, HECW2, KMT2A, SDHB, VSX1, LEP, AGA, NDUFA1, SYNGAP1, TBC1D24, SLC12A5, TMEM151A, CNP, CDC45, SNCA, CACNG3, SUFU, MME, ADCY5, SBF1, TBP, CHD2, SCN1B, POMGNT2, CIZ1, IARS2, SLC6A1, VAMP1, PTS, CEP63, SNCAIP, MICU1, NALCN, RUSC2, TUBB3, NLRC4, DYNC1H1, MAPK10, CRELD1, SEL1L, KIDINS220, MYH14, LMBRD1, GPRASP3, PDS5B, MECP2, COG6, NIPSNAP1, KIF13B, DOP1B, ATXN1, ATXN2, ETNPPL, MKS1, NF1, COLQ, ZIC1, PEX11B, RNF125, CNNM2, GPC6, ST3GAL5, RNF13, UBE3A, PIGA, ALG14, NDUFA13, KCNC3, TUBB2B, NDUFS4, ENO2, NT5C3A, MEF2C, AP4B1, ABCA7, WARS2, STAT3, PC, DCX, SOD1, EEF1A2, PNPT1, SLC52A3, NDUFA12, EFTUD2, GJC2, HNRNPA1, KIAA0513, CWF19L1, CIC, GJB2, KLHL7, KIF1C, DKK3, NFKB2, HS6ST1, SLC1A2, CIITA, ALG2, KCNT1, RPL32, IGHMBP2, PRUNE1, PROKR2, FAN1, BUB1B, CLPB, POMT1, PLEKHG2, CHMP2B, SKA3, NDUFS1, IVD, MDH2, TTR, CYP7B1, PLAA, TTPA, PNPLA6, UNC80, PNPO, NBAS, IFIH1, SLC2A1, GLE1, BSDC1, SYNJ1, YWHAG

Column: final_pnc_supptables_bhad142.xlsx-Table_S14-Unnamed_65
Caption: HumanHap550 Genotyping BeadChip v1.1, Illumina HumanHap550 Genotyping BeadChip v3, and the Affymetrix AxiomExpress platform (**Supplementary Table 1**)  Click here for additional data file
Genes (215): NDUFA13, DNAJC6, CYFIP2, SLC2A1, TMEM106B, EGR2, POMGNT2, CCR1, SLC22A5, COG4, APP, ARID1B, RYR1, TBC1D23, SPG21, TWNK, DARS1, ASPM, FDX2, TMEM231, HIBCH, GCSH, PPP2R2B, ADK, PLA2G6, SEC24D, ATP1A3, DGKZ, KCNB1, MTHFS, MAN2A1, ERMARD, BTK, PHYHIP, TTPA, KIF5A, IER3IP1, TMEM107, NFU1, GTF2H5, KIDINS220, CREBBP, SLC52A3, MTPAP, STAT3, RUNX1T1, NFIA, OCRL, GRM1, ROBO2, ARHGEF9, GSTM3, VAMP1, BRAF, CASK, DDAH2, SLC12A5, DPM1, KYNU, CLPB, HNRNPA2B1, SCN1A, TLR4, POLR3A, OPA3, ACY1, ATL1, NEB, MTFMT, VCP, COG6, CIT, PAX6, CSPP1, SLC25A22, PC, EZH2, ST3GAL5, GNAQ, AAAS, PHYH, WARS2, PROKR2, FBXL4, HNRNPU, RPS20, PTPRZ1, NDUFS2, RPL5, STIM1, SQSTM1, FOXK1, QRICH1, CNTNAP2, NHLRC2, NUDT4, FGF12, RET, UCP2, ARL13B, WASHC5, RTN2, CCT5, PTEN, ABCA2, FLRT1, TYROBP, CLCN4, SHROOM4, RREB1, NPHP3, RALGPS2, REEP6, CRKL, PEX13, RPS2, FGD4, GRAMD2B, TEF, PEG10, ARL6IP1, HECW2, TUBGCP6, TUBB2A, BMPR1A, SIAH3, NDUFV1, ARID1A, FAN1, HNRNPUL1, EPB41L1, XPR1, TBK1, ZNHIT3, NEK1, MLH1, FKTN, MSH6, SACS, LAMC3, BCR, ATXN2, MOCS1, LYST, FADS1, ANGPTL6, NNAT, ANOS1, EMSY, TBP, CEP78, PNPLA6, PIGC, ECHS1, GLUL, ATXN7, MEFV, PDHX, SLC6A8, MBTPS2, HYCC1, FBN1, GRIN1, FGD1, LEPR, SCN8A, AP4E1, EXOSC8, TBC1D24, RPL36A, ACADM, ATXN1, SLC39A8, SNAP29, GMPPB, EDIL3, TMEM131L, NOTCH3, HIRA, COQ2, ATP13A2, SLC25A15, FIG4, MSTO1, TUBA1A, UBE3A, CTSF, TMEM127, NIPAL3, SH2B1, TTC8, REEP2, RAB18, CACNA2D1, USP8, KIAA0753, KCNQ5, SCN1B, MFAP5, BRCA1, TUBB4A, PUS7, TRMU, TICRR, GLCE, TTC19, PABPC1, ARHGAP31, PIGA, MTHFR, MECP2, DARS2, SLC1A2, ADSL, JRK

Column: final_pnc_supptables_bhad142.xlsx-Table_S14-Unnamed_66
Caption: HumanHap550 Genotyping BeadChip v1.1, Illumina HumanHap550 Genotyping BeadChip v3, and the Affymetrix AxiomExpress platform (**Supplementary Table 1**)  Click here for additional data file
Genes (219): IFIH1, TUBB3, EZH2, MED12, MDH2, BICRAL, PGM3, TTPA, CCDC88A, HERC4, GABBR2, CCS, DDX10, POLR3A, KLRC4, BCS1L, FANCC, MID1, SAMD8, KCNT1, NDUFS4, PIEZO2, UBAC2, NIN, JAK2, GCDH, EFNB2, DCTN1, MFF, NECAP1, MBTPS2, MDM2, NDUFS1, IGF2, SYNGAP1, ATXN1, C6orf62, TSPAN3, OTOF, ADCY5, FANCA, SACS, AGA, RALYL, BRAF, AKT1, MTPAP, ATXN3, RPS19, VPS13B, CSPP1, PCDH19, MECP2, RFWD3, STIM1, WARS2, EPS8, ARL6IP1, GPC3, AARS2, NALCN, PEX14, PIBF1, IFRD1, GFPT1, CDKL5, DDAH2, NACC2, RHOBTB2, MCTS1, CHMP2B, CCM2, GJC2, TRIM32, RAI14, IARS2, KCNB1, PELI1, SDHD, ACY1, YLPM1, TPP1, TYMP, SDCBP, CLCN4, KCNJ11, PIK3CA, GFAP, MRPS22, MLH1, EIF2B2, SRPX2, ARID1B, TGFBR2, FANCB, NSDHL, SPG21, SH2B1, MAP9, TBC1D24, ADAR, TUBA1A, ZNHIT3, RTN1, SERPINI1, MEN1, SLITRK1, ATP1B1, SCN2B, TSPYL1, CAMTA1, HNRNPU, STRADA, EPS15, ZDHHC15, TSC1, NDUFV1, JMJD1C, CNKSR2, GRN, GDNF, GNAO1, MGP, GCSH, PUM1, ARID1A, LOX, EIF2B1, PURA, UBA1, COLQ, PRKRA, KMT2A, ARNT2, REEP2, BMPR1A, NPTX1, CLPB, MEF2C, FBXL4, NDUFA6, CDC45, PPT1, FADS1, RYR1, HTT, PRKG1, SCO1, CYP7B1, SIX1, HEPACAM, SYNJ1, GJB1, TRPM2, DOCK6, SHROOM4, TTC19, KY, NIPAL3, SCN8A, MOCS1, ATXN2, RPL9, DACT1, SLC44A1, KCNJ2, ANKLE2, CALCOCO1, GLB1, ATXN7, SAMD9L, SNCA, LMNB1, FKTN, TIMM8A, PIGG, EFHD1, PNISR, MKS1, TAF1, SLC1A4, NAGS, NDUFS3, ARHGAP31, GSS, KIF7, ARMC9, ERCC8, MGAT2, TMEM106B, SLC12A5, KCNC3, PHGDH, GLE1, ANGPTL6, MCM2, SBF2, NAXE, SCN1B, TREM2, DHX30, HACE1, KIF14, CTDP1, ZIC1, FAM20C, NUP37, GK, AIFM1, KIF1C, BMP1, VAMP1, SGIP1, CELF1, ATP6V0A2, ISG15, FIG4, SUOX, SRRM4

Column: final_pnc_supptables_bhad142.xlsx-Table_S14-Unnamed_67
Caption: HumanHap550 Genotyping BeadChip v1.1, Illumina HumanHap550 Genotyping BeadChip v3, and the Affymetrix AxiomExpress platform (**Supplementary Table 1**)  Click here for additional data file
Genes (215): HESX1, ADD3, WNK1, RPS18, LIMK1, ABCA2, SP110, GLI3, NECAP1, FANCD2, PFN1, HS6ST1, ARID1B, ALG3, SACS, IGFBP5, FAM32A, TSPYL1, ARCN1, XRCC2, HECW2, GNAI1, SLC39A8, ARID1A, FKTN, COL18A1, PMPCA, MYH14, CDC45, NF2, PIGH, DCX, IGF2, CIITA, DYNC1H1, ATXN7, PRKRA, DOC2A, TBC1D24, PIEZO2, NDUFA9, ALG9, ATP8A2, SEMA3A, HYCC1, TRAPPC10, KCNJ10, CCM2, CHRNA2, GUF1, CMC2, YWHAG, GPR155, ADAR, ALDH3A2, SHANK3, TGFBR2, AR, UBE3A, PRRT2, LARGE1, ABCA8, ARHGAP31, KIF11, KDM3A, ERP44, SAMD9L, LRRC3, NDRG1, KY, MSTO1, TINF2, MED28, ISCA2, DGCR8, TBC1D20, RAP2A, SPTBN2, SYNGAP1, KMT2A, SURF1, PELI2, COLQ, ACAN, EXOSC8, FH, TOE1, PCDH19, RNF216, COG6, GLE1, SLC2A10, USP8, SCAMP1, AAAS, GYS1, DOCK6, APP, FIG4, GTPBP2, TUBB3, SCN2A, TRAK1, CNNM1, IRF6, WAC, ITPR1, STAT4, AFG3L2, ERCC8, TUBG1, HYDIN, GNB4, PLAA, AP4E1, STAT3, ATP13A2, FANCF, TPP1, RFC2, ZNHIT3, EPHA4, MICU1, KISS1R, ALG2, EIF2B5, TIMMDC1, SDHB, SLC4A7, TTR, TRIP13, FBP1, TECPR2, SPG21, KCNC3, HNRNPH2, SYT1, FAM161A, BRAF, PINK1, ADCY5, NFKB2, IGHMBP2, DICER1, CEP120, RAPGEF2, AP2S1, ST3GAL6, UCHL1, VAMP7, SERPING1, TTC8, MOCS2, ELN, TUBB2A, MECP2, STAR, AARS2, HIRA, FGF8, FBN1, SC5D, OPHN1, POMK, TTC14, PRNP, CHD7, FANCC, ALMS1, EHMT1, KDM1A, ABCA7, ANTXR1, TSC2, PRP4K, MGST3, DCAF6, CDKL5, MFSD2A, ZEB2, DYSF, RPS20, SCN9A, TREM2, LRP4, CHRNA4, TYROBP, BMPR1A, NDUFS1, SLC52A3, ATXN2, GLB1, E2F8, ST3GAL3, SQSTM1, FAN1, NRXN1, TIMM8A, LMAN2L, SLC39A12, MID1, ELAVL2, AHR, ERLIN1, MFHAS1, MTMR14, DDB2, THOC2, BCOR, NDUFS2, ATXN1, RUSC2, WDR48, CHKB, TTN

Column: final_pnc_supptables_bhad142.xlsx-Table_S14-Unnamed_68
Caption: HumanHap550 Genotyping BeadChip v1.1, Illumina HumanHap550 Genotyping BeadChip v3, and the Affymetrix AxiomExpress platform (**Supplementary Table 1**)  Click here for additional data file
Genes (218): ZC4H2, BOLA3, TRIM67, KIDINS220, RPS23, SLC2A1, ARID2, NDUFS4, JPH3, GPR37L1, PRPH, KCND3, ARF1, PLA2G6, NAGS, MSH6, SERPINF2, ZNF335, SUCLA2, MMADHC, PMPCA, MKS1, SCN2A, TBP, SNCAIP, RUSC2, CHMP2B, FANCG, QDPR, TPP1, DHX30, SIL1, TXNIP, GOLGA8B, DLG5, MICU1, ATXN2, PLAA, ECE1, SACS, PHGDH, DNM1, TBC1D20, FLCN, IFIH1, WASHC5, ESPL1, TUBB6, FGD4, MGP, BRCA2, ALG14, MFN2, KCNMA1, ABCC6, FBN1, MDM2, BMERB1, DHCR7, GCSH, NR0B1, ZFHX2, TIMMDC1, SBF1, LONP1, ANAPC16, HESX1, SCOC, BUB1B, NDUFV1, KMT2A, ALDOC, ZNF891, GJA1, HS6ST1, ALDOA, DHCR24, LRATD1, DNAJC12, CEP120, NDUFA2, ATXN7, TINF2, ADAR, TOP6BL, KCNA1, TBC1D24, JAG1, CIITA, SLC25A1, TUBB3, TYROBP, MGLL, UBTF, DYNC1H1, SCN3A, SC5D, FDX2, SPG21, FLVCR2, CTDP1, MGAT2, P2RY11, CCDC93, ELAVL3, COG1, MFAP3L, IGF2, SEMA4A, NDUFS2, SMC3, WDR3, HMGCL, CPEB1, PNPO, ST3GAL5, CCDC47, ANO5, ABCA7, TTYH2, FAM13C, PPP2CA, MTPAP, RTN2, CXXC4, ZNHIT3, SAMHD1, PKP4, GABRA1, MLH1, ATP2B3, FANCA, HEPACAM, PIGA, NLRC4, GRIN2B, EPHA5, PAH, DDX3X, SLC9A1, POMK, VANGL2, SLITRK1, SPG11, CBFA2T2, TUBB4A, ADCY5, TUBB2B, RFWD3, DARS2, TBK1, PTCHD1, HIRIP3, RNF43, CPT1C, ST6GAL1, MED25, RREB1, IDUA, STXBP1, NARS2, ATP5IF1, SLC25A15, FGF1, TFG, SNAP29, UCP2, GNA11, WARS2, CCT5, MOCS2, PANK2, CABP4, KMT2C, PDZD7, FKTN, NFIB, PRKG1, KLLN, SYNGAP1, FANCE, GLDC, ATL1, LRP4, LIPT1, SYNJ1, RTN4, ADK, PIK3R5, JMJD1C, FGF8, IQSEC1, NF1, EFHC1, GABBR2, ATXN1, PRUNE1, DGUOK, TWIST1, TRAK1, YWHAG, WDPCP, SATB1, SDHA, MECP2, STRN3, NDUFS1, APP, TECPR2, IKZF2, COLQ, GAS2L3, NDRG1, HACE1, BRF1, TTC19, NEK1, NSMF
